Paper: PMC10688748
Gene lists read by software from the paper's tables and supplementary files (Rummagene). Names were converted to human gene symbols, whatever the organism studied; row order is not kept.

Column: pone.0294955.s005.xlsx-proteinGroups-Gene_names; pone.0294955.s005.xlsx-All_protein-Gene_names_2; pone.0294955.s005.xlsx-All_protein-Gene_names_3
Caption: (XLSX)  Click here for additional data file
Genes (1062): A2M A4GALT ABCF1 ABI3BP ACADVL ACAN ACBD4 ACIN1 ACLY ACOT13 ACTA2 ACTB ACTBL2 ACTG1 ACTG2 ACTN1 ACTN2 ACTN4 ACTR2 ADAMTS4 ADAMTS5 ADAMTSL1 ADAMTSL3 ADAMTSL4 ADAR ADD1 ADD3 ADIRF AEBP1 AGPAT1 AGRN AHNAK AHSG AK1 AKAP12 ALB ALDH2 ALDH3A1 ALDOA ALKAL1 ALKAL2 ALYREF AMBP ANAPC2 ANG ANGPTL1 ANGPTL2 ANGPTL4 ANXA1 ANXA11 ANXA4 ANXA5 ANXA6 ANXA7 AOC3 AP1G1 APCS APEX1 API5 APOA1 APOA2 APOA4 APOC1 APOD APOE APOH APPL1 APRT AQP1 ARCN1 ARG1 ARHGDIA ARL1 ARPC1A ARPC1B ARPC3 ASPN ASPRV1 ATP2A1 ATP2A2 ATP5F1A ATP5F1B ATP5F1C ATP5MG ATP5MK ATP5PB ATP5PO AZGP1 B3GALT6 BAG3 BANF1 BCAM BCAP31 BCLAF1 BGN BLMH BLVRB BMPER BRIX1 BTF3 BTF3L4 BZW2 C1QA C1QB C1QBP C1QC C1QTNF2 C1QTNF5 C3 C4A C4BPA C4BPB C6 C8G C9 CA1 CACYBP CAD CALD1 CALML5 CALR CALU CAND1 CANX CAP1 CAPRIN1 CAPZB CARMIL1 CASP14 CAT CAV1 CAV2 CAVIN1 CBX3 CCDC3 CCDC6 CCDC60 CCL19 CCN1 CCN2 CCN5 CCT2 CCT3 CCT4 CCT5 CCT6A CCT7 CCT8 CD151 CD55 CD59 CD81 CD8A CD9 CDC42 CDC5L CDH1 CFAP20 CFAP300 CFAP43 CFB CFD CFH CFHR1 CFHR5 CFL1 CHAD CHRD CHRDL1 CHST12 CHST13 CHST14 CHST7 CILP CILP2 CIRBP CKAP5 CKB CKM CLCNKA CLEC3B CLIC1 CLIC4 CLINT1 CLTC CLU CMA1 CNN1 CNN2 CNN3 COL11A1 COL12A1 COL14A1 COL15A1 COL16A1 COL18A1 COL1A1 COL1A2 COL21A1 COL26A1 COL28A1 COL2A1 COL3A1 COL4A1 COL4A2 COL4A3 COL4A4 COL4A5 COL4A6 COL5A1 COL5A2 COL5A3 COL6A1 COL6A2 COL6A3 COL7A1 COL8A1 COL8A2 COMP COPA COPS3 CORO1C COX4I1 COX5A COX5B COXFA4 CP CPA3 CPA6 CPB2 CPN1 CPZ CRIP1 CRIP2 CRLF1 CRTAC1 CRYAB CS CSE1L CSRP1 CSRP2 CST3 CSTA CSTB CTBP2 CTNNB1 CTNND1 CTSG CUL1 CXCL12 CXCL13 CXCL14 CYB5R3 CYCS DAD1 DAND5 DAP DBN1 DBNL DCD DCLK1 DCN DDN DDOST DDX1 DDX17 DDX21 DDX27 DDX39A DDX39B DDX3X DDX3Y DDX5 DDX6 DEK DES DHX15 DHX9 DKK2 DMD DMKN DNAH3 DNAJA1 DNAJB1 DNAJC7 DNAJC8 DNM1L DNM2 DPT DPY30 DPYSL2 DPYSL3 DRG1 DSC1 DSG1 DSP DSTN DYNC1H1 ECM1 EDIL3 EEF1A2 EEF1B2 EEF1D EEF1G EEF2 EFEMP1 EFEMP2 EFTUD2 EGFL7 EHD2 EIF2S1 EIF2S2 EIF3A EIF3G EIF3J EIF3L EIF3M EIF4A1 EIF4A3 EIF4B EIF4E EIF4G1 EIF4G2 EIF4H EIF5B ELAVL1 ELN EMILIN1 EMILIN2 EMILIN3 ENAH ENO1 EPB41L2 EPB42 EPX ERH ERP29 EXT1 EZR F13A1 F13B F2 F9 FA2H FABP5 FAM180A FARSA FASN FBL FBLN1 FBLN2 FBLN5 FBLN7 FBN1 FBN2 FERMT2 FGA FGB FGF7 FGG FHL1 FHL2 FKBP4 FLG FLG2 FLNA FLNC FMOD FN1 FNDC1 FRZB FUBP1 FUS G3BP1 GAL3ST4 GALNT16 GANAB GAPDH GAR1 GART GC GCA GCN1 GDF11 GDI2 GNB1 GOT2 GPI GPX3 GPX4 GREM1 GREM2 GSN GSR GSTP1 GTF2I H1-0 H1-10 H3-7 H4C1 HACD3 HADHA HADHB HBB HBD HDLBP HGS HIKESHI HK1 HMCN2 HMGA1 HMGB2 HNRNPA0 HNRNPA2B1 HNRNPA3 HNRNPAB HNRNPD HNRNPDL HNRNPF HNRNPH1 HNRNPH3 HNRNPK HNRNPL HNRNPM HNRNPR HNRNPU HP1BP3 HPSE2 HPX HRG HRNR HSD17B12 HSD17B4 HSP90AA1 HSP90AB1 HSP90B1 HSPA4 HSPA5 HSPA8 HSPA9 HSPB1 HSPB6 HSPD1 HSPG2 HTRA1 HTRA3 HYOU1 IDH2 IFT54 IGFALS IGFBP2 IGFBP5 IGFBP6 IGFBP7 IK IL17D ILF2 ILF3 ILK IMMT IMPDH2 INHBC INHBE IPO5 IQGAP1 ITGA7 ITGB4 ITIH1 ITIH2 ITIH3 ITIH4 ITIH5 ITM2C JUP KANK2 KCTD12 KERA KHDRBS1 KHSRP KIAA1671 KLKB1 KNG1 KPLCE KPNA2 KPNB1 KPRP KRT1 KRT10 KRT13 KRT14 KRT16 KRT17 KRT18 KRT2 KRT4 KRT5 KRT6A KRT6B KRT77 KRT78 KRT8 KRT9 LAMA2 LAMA3 LAMA4 LAMA5 LAMB1 LAMB2 LAMC1 LANCL1 LASP1 LBP LDB3 LDHA LDHB LECT2 LFNG LGALS1 LGALS3 LGALS3BP LGALS7 LGI4 LMAN2 LMNA LMNB1 LMNB2 LMOD1 LOX LOXL1 LOXL2 LPP LRPPRC LRRC17 LRRC59 LTBP1 LTBP2 LTBP3 LTBP4 LUC7L3 LUM LYZ MACROH2A1 MAOB MAP1B MAP4 MAPRE1 MATN2 MATR3 MDH2 MDK MEGF6 MEST METRN METRNL MFAP2 MFAP4 MFAP5 MFGE8 MFNG MGAT1 MGP MGST3 MIF MKI67 MMP14 MMP19 MMP23B MMP28 MMRN1 MMRN2 MPO MPZL3 MRGPRF MSH2 MT-ATP6 MT-ND4 MTHFD1 MXRA5 MYADM MYBBP1A MYCBP2 MYH1 MYH11 MYH13 MYH14 MYH2 MYH3 MYH4 MYH9 MYL1 MYL11 MYL6 MYLK MYO1C MYO1D NACA NAP1L1 NASP NCBP2AS2 NCCRP1 NCKAP1 NDP NDUFA5 NDUFA8 NDUFS7 NDUFV2 NEK7 NEXN NGF NID1 NID2 NMT1 NOC2L NOG NONO NOP2 NOP56 NOP58 NOTCH3 NPM1 NPM3 NPNT NQO1 NSF NSFL1C NTN1 NTN4 NTPCR NUCLEOLIN NUMA1 NUP93 NYNRIN OAF OAT OGN OLA1 OLFM3 OLFML1 OLFML3 ORM2 OTUB1 OXSR1 P4HB PA2G4 PABPC4 PACSIN2 PALLD PARP1 PARVA PAWR PCBP1 PCBP2 PCMT1 PCNA PCOLCE PCOLCE2 PCP4 PCSK5 PDAP1 PDCD5 PDCD6 PDCD6IP PDGFB PDGFD PDGFRL PDIA3 PDIA4 PDIA6 PDLIM1 PDLIM3 PDLIM4 PDLIM5 PDLIM7 PEBP1 PEF1 PFKP PFN1 PGK1 PGLYRP2 PGM5 PGRMC1 PHB1 PHB2 PHGDH PI15 PIP PKLR PKM PLA1A PLA2G2A PLAT PLEC PLG PLP2 PLS3 PLTP PNN PNP PODN PODNL1 POSTN PPBP PPIA PPIB PPIF PPM1G PPM1L PPP1CA PPP1R12A PPP1R12C PPP1R7 PRDX1 PRDX2 PRDX3 PRDX4 PRDX6 PRELP PRG2 PRG3 PRKCSH PRKDC PRNP PRPF19 PRPF8 PRPH PRSS12 PRSS23 PSIP1 PSMA1 PSMA3 PSMA4 PSMA5 PSMA6 PSMB1 PSMB2 PSMB5 PSMB6 PSMC2 PSME3 PTBP1 PTGDS PTK2 PTMA PUF60 PYCR1 QPCT QSOX1 RAB10 RAB14 RAB7A RABGAP1 RACK1 RALY RAN RANGAP1 RAP1B RAP1GAP RARRES2 RBM14 RBM3 RBM39 RBM8A RBPMS RCC1 RCN1 RCN2 RDX RECQL RER1 RHAG RHOG RNASE3 RNASE4 RNH1 RPA1 RPL10A RPL11 RPL12 RPL13 RPL14 RPL15 RPL18 RPL18A RPL19 RPL21 RPL23 RPL23A RPL24 RPL27 RPL27A RPL28 RPL3 RPL30 RPL31 RPL32 RPL34 RPL35 RPL35A RPL38 RPL4 RPL5 RPL6 RPL7 RPL7A RPL8 RPL9 RPLP1 RPLP2 RPN1 RPN2 RPS11 RPS12 RPS13 RPS14 RPS15A RPS18 RPS19 RPS2 RPS20 RPS21 RPS23 RPS24 RPS25 RPS28 RPS3 RPS3A RPS5 RPS7 RPS8 RPS9 RPSA RRAS RRP1B RSL1D1 RSU1 RTN3 RTN4 RUVBL1 RUVBL2 RYR2 S100A10 S100A11 S100A16 S100A4 S100A6 S100A8 S100A9 SACK1H SAMHD1 SAP18 SARNP SBNO1 SBSN SBSPON SCFD1 SCUBE3 SCYL1 SEC31A SEC61A1 SELENOP SEMA3B SEMA3C SEMA3G SEPTIN9 SERBP1 SERPINA1 SERPINA3 SERPINA4 SERPINC1 SERPIND1 SERPINE2 SERPINF1 SERPINF2 SERPING1 SERPINH1 SF1 SF3A1 SF3B1 SF3B2 SF3B3 SFPQ SFRP1 SH3GL1 SH3GLB2 SH3PXD2B SHMT2 SIRT3 SKP1 SLC20A2 SLC25A11 SLC25A3 SLC25A4 SLC25A5 SLC25A6 SLC2A1 SLC3A2 SLC4A1 SLIRP SLPI SMNDC1 SMOC1 SMTN SND1 SNRNP200 SNRPA1 SNRPD1 SNRPD2 SNRPD3 SNRPE SNRPF SNU13 SNX27 SNX3 SNX9 SOD3 SORBS1 SORBS2 SORBS3 SOSTDC1 SPARCL1 SPCS3 SPP2 SPTAN1 SRI SRP14 SRP9 SRPX SRPX2 SRRM2 SRRT SRSF2 SRSF3 SRSF7 SRSF9 SSB SSBP1 SSC5D SSRP1 ST6GALNAC5 STAB1 STAT3 STIP1 STT3A SUCLA2 SULF1 SUPT16H SYN2 SYNCRIP SYNM SYNPO2 SYPL1 TAGLN TAGLN2 TAX1BP3 TCOF1 TCP1 TECR TF TFG TGFB1I1 TGFBI TGM1 TGM2 THBS1 THBS4 THRAP3 THSD4 TIMP3 TINAGL1 TKT TLN1 TM9SF3 TMED10 TMED9 TMEM109 TMEM198 TMEM33 TMPO TMSB4X TMT1A TNC TNFRSF6B TNFSF12 TNMD TNPO1 TNS1 TNS2 TNXB TOP1 TOP2A TP53I13 TPD52L2 TPI1 TPM1 TPM2 TPM3 TPM4 TPPP3 TRAP1 TRAPPC1 TRIM23 TRIM25 TRIM28 TRIM47 TSKU TTR TUBA4A TUBAL3 TUBB TUBB3 TUBB6 TUBB8 TUFM TXLNA TXN U2AF2 UBA1 UBE2M UCHL1 UPF1 UQCRC2 VARS1 VASP VAT1 VCAN VCL VDAC1 VDAC2 VDAC3 VEGFB VIM VIT VKORC1 VPS35 VTN VWA1 VWF WDR1 WDR43 WDR82 WNT11 WNT16 WNT2 WNT2B WNT5A WNT5B WNT6 WNT9A WNT9B XPO1 XRCC5 XRCC6 YAP1 YBX1 YWHAB YWHAE YWHAG YWHAQ YWHAZ ZNF107 ZNF207 ZYX

Column: pone.0294955.s005.xlsx-All_protein-Gene_names
Caption: (XLSX)  Click here for additional data file
Genes (817): A4GALT ABCF1 ACADVL ACBD4 ACIN1 ACLY ACOT13 ACTA2 ACTB ACTBL2 ACTG1 ACTG2 ACTN1 ACTN2 ACTN4 ACTR2 ADAR ADD1 ADD3 ADIRF AGPAT1 AHNAK AHSG AK1 AKAP12 ALB ALDH2 ALDH3A1 ALDOA ALKAL1 ALKAL2 ALYREF ANAPC2 ANG AOC3 AP1G1 APCS APEX1 API5 APOA1 APOA2 APOA4 APOC1 APOD APOE APOH APPL1 APRT AQP1 ARCN1 ARG1 ARHGDIA ARL1 ARPC1A ARPC1B ARPC3 ASPRV1 ATP2A1 ATP2A2 ATP5F1A ATP5F1B ATP5F1C ATP5MG ATP5MK ATP5PB ATP5PO AZGP1 B3GALT6 BAG3 BANF1 BCAM BCAP31 BCLAF1 BLMH BLVRB BRIX1 BTF3 BTF3L4 BZW2 C3 C4A C4BPA C4BPB C6 C8G C9 CA1 CACYBP CAD CALD1 CALML5 CALR CALU CAND1 CANX CAP1 CAPRIN1 CAPZB CARMIL1 CASP14 CAT CAV1 CAV2 CAVIN1 CBX3 CCDC3 CCDC6 CCDC60 CCT2 CCT3 CCT4 CCT5 CCT6A CCT7 CCT8 CD151 CD55 CD59 CD81 CD8A CD9 CDC42 CDC5L CDH1 CFAP20 CFAP300 CFAP43 CFB CFD CFH CFHR1 CFHR5 CFL1 CHST12 CHST13 CHST14 CHST7 CIRBP CKAP5 CKB CKM CLCNKA CLIC1 CLIC4 CLINT1 CLTC CLU CMA1 CNN1 CNN2 CNN3 COPA COPS3 CORO1C COX4I1 COX5A COX5B COXFA4 CP CPA3 CPA6 CPB2 CPN1 CPZ CRIP1 CRIP2 CRTAC1 CRYAB CS CSE1L CSRP1 CSRP2 CTBP2 CTNNB1 CTNND1 CUL1 CYB5R3 CYCS DAD1 DAND5 DAP DBN1 DBNL DCD DCLK1 DDN DDOST DDX1 DDX17 DDX21 DDX27 DDX39A DDX39B DDX3X DDX3Y DDX5 DDX6 DEK DES DHX15 DHX9 DKK2 DMD DMKN DNAH3 DNAJA1 DNAJB1 DNAJC7 DNAJC8 DNM1L DNM2 DPY30 DPYSL2 DPYSL3 DRG1 DSC1 DSG1 DSP DSTN DYNC1H1 EEF1A2 EEF1B2 EEF1D EEF1G EEF2 EFTUD2 EHD2 EIF2S1 EIF2S2 EIF3A EIF3G EIF3J EIF3L EIF3M EIF4A1 EIF4A3 EIF4B EIF4E EIF4G1 EIF4G2 EIF4H EIF5B ELAVL1 ENAH ENO1 EPB41L2 EPB42 EPX ERH ERP29 EXT1 EZR FA2H FABP5 FAM180A FARSA FASN FBL FERMT2 FHL1 FHL2 FKBP4 FLNA FLNC FUBP1 FUS G3BP1 GAL3ST4 GALNT16 GANAB GAPDH GAR1 GART GC GCA GCN1 GDI2 GNB1 GOT2 GPI GPX3 GPX4 GREM2 GSN GSR GSTP1 GTF2I H1-0 H1-10 H3-7 H4C1 HACD3 HADHA HADHB HBB HBD HDLBP HGS HIKESHI HK1 HMGA1 HMGB2 HNRNPA0 HNRNPA2B1 HNRNPA3 HNRNPAB HNRNPD HNRNPDL HNRNPF HNRNPH1 HNRNPH3 HNRNPK HNRNPL HNRNPM HNRNPR HNRNPU HP1BP3 HSD17B12 HSD17B4 HSP90AA1 HSP90AB1 HSP90B1 HSPA4 HSPA5 HSPA8 HSPA9 HSPB1 HSPB6 HSPD1 HYOU1 IDH2 IFT54 IK ILF2 ILF3 ILK IMMT IMPDH2 IPO5 IQGAP1 ITGA7 ITGB4 ITM2C JUP KANK2 KCTD12 KHDRBS1 KHSRP KIAA1671 KLKB1 KPLCE KPNA2 KPNB1 KPRP KRT1 KRT10 KRT13 KRT14 KRT16 KRT17 KRT18 KRT2 KRT4 KRT5 KRT6A KRT6B KRT77 KRT78 KRT8 KRT9 LANCL1 LASP1 LBP LDB3 LDHA LDHB LECT2 LFNG LGALS3BP LMAN2 LMNA LMNB1 LMNB2 LMOD1 LPP LRPPRC LRRC17 LRRC59 LUC7L3 LYZ MACROH2A1 MAOB MAP1B MAP4 MAPRE1 MATR3 MDH2 METRN METRNL MFNG MGAT1 MGST3 MIF MKI67 MPO MPZL3 MRGPRF MSH2 MT-ATP6 MT-ND4 MTHFD1 MYADM MYBBP1A MYCBP2 MYH1 MYH11 MYH13 MYH14 MYH2 MYH3 MYH4 MYH9 MYL1 MYL11 MYL6 MYLK MYO1C MYO1D NACA NAP1L1 NASP NCBP2AS2 NCCRP1 NCKAP1 NDP NDUFA5 NDUFA8 NDUFS7 NDUFV2 NEK7 NEXN NMT1 NOC2L NOG NONO NOP2 NOP56 NOP58 NOTCH3 NPM1 NPM3 NQO1 NSF NSFL1C NTPCR NUCLEOLIN NUMA1 NUP93 NYNRIN OAF OAT OLA1 OLFM3 OLFML1 OLFML3 ORM2 OTUB1 OXSR1 P4HB PA2G4 PABPC4 PACSIN2 PALLD PARP1 PARVA PAWR PCBP1 PCBP2 PCMT1 PCNA PCP4 PDAP1 PDCD5 PDCD6 PDCD6IP PDGFRL PDIA3 PDIA4 PDIA6 PDLIM1 PDLIM3 PDLIM4 PDLIM5 PDLIM7 PEBP1 PEF1 PFKP PFN1 PGK1 PGLYRP2 PGM5 PGRMC1 PHB1 PHB2 PHGDH PI15 PIP PKLR PKM PLA1A PLA2G2A PLEC PLP2 PLS3 PLTP PNN PNP PPIA PPIB PPIF PPM1G PPM1L PPP1CA PPP1R12A PPP1R12C PPP1R7 PRDX1 PRDX2 PRDX3 PRDX4 PRDX6 PRKCSH PRKDC PRNP PRPF19 PRPF8 PRPH PRSS23 PSIP1 PSMA1 PSMA3 PSMA4 PSMA5 PSMA6 PSMB1 PSMB2 PSMB5 PSMB6 PSMC2 PSME3 PTBP1 PTGDS PTK2 PTMA PUF60 PYCR1 QPCT QSOX1 RAB10 RAB14 RAB7A RABGAP1 RACK1 RALY RAN RANGAP1 RAP1B RAP1GAP RARRES2 RBM14 RBM3 RBM39 RBM8A RBPMS RCC1 RCN1 RCN2 RDX RECQL RER1 RHAG RHOG RNASE3 RNASE4 RNH1 RPA1 RPL10A RPL11 RPL12 RPL13 RPL14 RPL15 RPL18 RPL18A RPL19 RPL21 RPL23 RPL23A RPL24 RPL27 RPL27A RPL28 RPL3 RPL30 RPL31 RPL32 RPL34 RPL35 RPL35A RPL38 RPL4 RPL5 RPL6 RPL7 RPL7A RPL8 RPL9 RPLP1 RPLP2 RPN1 RPN2 RPS11 RPS12 RPS13 RPS14 RPS15A RPS18 RPS19 RPS2 RPS20 RPS21 RPS23 RPS24 RPS25 RPS28 RPS3 RPS3A RPS5 RPS7 RPS8 RPS9 RPSA RRAS RRP1B RSL1D1 RSU1 RTN3 RTN4 RUVBL1 RUVBL2 RYR2 SACK1H SAMHD1 SAP18 SARNP SBNO1 SBSN SCFD1 SCYL1 SEC31A SEC61A1 SELENOP SEPTIN9 SERBP1 SF1 SF3A1 SF3B1 SF3B2 SF3B3 SFPQ SH3GL1 SH3GLB2 SH3PXD2B SHMT2 SIRT3 SKP1 SLC20A2 SLC25A11 SLC25A3 SLC25A4 SLC25A5 SLC25A6 SLC2A1 SLC3A2 SLC4A1 SLIRP SMNDC1 SMTN SND1 SNRNP200 SNRPA1 SNRPD1 SNRPD2 SNRPD3 SNRPE SNRPF SNU13 SNX27 SNX3 SNX9 SOD3 SORBS1 SORBS2 SORBS3 SOSTDC1 SPCS3 SPP2 SPTAN1 SRI SRP14 SRP9 SRRM2 SRRT SRSF2 SRSF3 SRSF7 SRSF9 SSB SSBP1 SSC5D SSRP1 ST6GALNAC5 STAB1 STAT3 STIP1 STT3A SUCLA2 SUPT16H SYN2 SYNCRIP SYNM SYNPO2 SYPL1 TAGLN TAGLN2 TAX1BP3 TCOF1 TCP1 TECR TF TFG TGFB1I1 THRAP3 TKT TLN1 TM9SF3 TMED10 TMED9 TMEM109 TMEM198 TMEM33 TMPO TMSB4X TMT1A TNFRSF6B TNMD TNPO1 TNS1 TNS2 TOP1 TOP2A TP53I13 TPD52L2 TPI1 TPM1 TPM2 TPM3 TPM4 TPPP3 TRAP1 TRAPPC1 TRIM23 TRIM25 TRIM28 TRIM47 TTR TUBA4A TUBAL3 TUBB TUBB3 TUBB6 TUBB8 TUFM TXLNA TXN U2AF2 UBA1 UBE2M UCHL1 UPF1 UQCRC2 VARS1 VASP VAT1 VCL VDAC1 VDAC2 VDAC3 VIM VKORC1 VPS35 WDR1 WDR43 WDR82 XPO1 XRCC5 XRCC6 YAP1 YBX1 YWHAB YWHAE YWHAG YWHAQ YWHAZ ZNF107 ZNF207 ZYX

Column: pone.0294955.s005.xlsx-All_protein-Gene_names_1; pone.0294955.s005.xlsx-Matrisome-Gene_names; pone.0294955.s005.xlsx-Matrisome-Gene_names_1; pone.0294955.s005.xlsx-Matrisome-Unnamed_23
Caption: (XLSX)  Click here for additional data file
Genes (245): A2M ABI3BP ACAN ADAMTS4 ADAMTS5 ADAMTSL1 ADAMTSL3 ADAMTSL4 AEBP1 AGRN AMBP ANGPTL1 ANGPTL2 ANGPTL4 ANXA1 ANXA11 ANXA4 ANXA5 ANXA6 ANXA7 ASPN BGN BMPER C1QA C1QB C1QBP C1QC C1QTNF2 C1QTNF5 CCL19 CCN1 CCN2 CCN5 CHAD CHRD CHRDL1 CILP CILP2 CLEC3B COL11A1 COL12A1 COL14A1 COL15A1 COL16A1 COL18A1 COL1A1 COL1A2 COL21A1 COL26A1 COL28A1 COL2A1 COL3A1 COL4A1 COL4A2 COL4A3 COL4A4 COL4A5 COL4A6 COL5A1 COL5A2 COL5A3 COL6A1 COL6A2 COL6A3 COL7A1 COL8A1 COL8A2 COMP CRLF1 CST3 CSTA CSTB CTSG CXCL12 CXCL13 CXCL14 DCN DPT ECM1 EDIL3 EFEMP1 EFEMP2 EGFL7 ELN EMILIN1 EMILIN2 EMILIN3 F13A1 F13B F2 F9 FBLN1 FBLN2 FBLN5 FBLN7 FBN1 FBN2 FGA FGB FGF7 FGG FLG FLG2 FMOD FN1 FNDC1 FRZB GDF11 GREM1 HMCN2 HPSE2 HPX HRG HRNR HSPG2 HTRA1 HTRA3 IGFALS IGFBP2 IGFBP5 IGFBP6 IGFBP7 IL17D INHBC INHBE ITIH1 ITIH2 ITIH3 ITIH4 ITIH5 KERA KNG1 LAMA2 LAMA3 LAMA4 LAMA5 LAMB1 LAMB2 LAMC1 LGALS1 LGALS3 LGALS7 LGI4 LOX LOXL1 LOXL2 LTBP1 LTBP2 LTBP3 LTBP4 LUM MATN2 MDK MEGF6 MEST MFAP2 MFAP4 MFAP5 MFGE8 MGP MMP14 MMP19 MMP23B MMP28 MMRN1 MMRN2 MXRA5 NGF NID1 NID2 NPNT NTN1 NTN4 OGN PCOLCE PCOLCE2 PCSK5 PDGFB PDGFD PLAT PLG PODN PODNL1 POSTN PPBP PRELP PRG2 PRG3 PRSS12 S100A10 S100A11 S100A16 S100A4 S100A6 S100A8 S100A9 SBSPON SCUBE3 SEMA3B SEMA3C SEMA3G SERPINA1 SERPINA3 SERPINA4 SERPINC1 SERPIND1 SERPINE2 SERPINF1 SERPINF2 SERPING1 SERPINH1 SFRP1 SLPI SMOC1 SPARCL1 SRPX SRPX2 SULF1 TGFBI TGM1 TGM2 THBS1 THBS4 THSD4 TIMP3 TINAGL1 TNC TNFSF12 TNXB TSKU VCAN VEGFB VIT VTN VWA1 VWF WNT11 WNT16 WNT2 WNT2B WNT5A WNT5B WNT6 WNT9A WNT9B

Column: pone.0294955.s005.xlsx-Collagen-Gene_names; pone.0294955.s005.xlsx-Collagen-Unnamed_11; pone.0294955.s005.xlsx-Collagen-Unnamed_15; pone.0294955.s005.xlsx-Collagen-Unnamed_28
Caption: (XLSX)  Click here for additional data file
Genes (28): COL11A1 COL12A1 COL14A1 COL15A1 COL16A1 COL18A1 COL1A1 COL1A2 COL21A1 COL26A1 COL28A1 COL2A1 COL3A1 COL4A1 COL4A2 COL4A3 COL4A4 COL4A5 COL4A6 COL5A1 COL5A2 COL5A3 COL6A1 COL6A2 COL6A3 COL7A1 COL8A1 COL8A2

Column: pone.0294955.s005.xlsx-col_isoforms-collagen_isoforms
Caption: (XLSX)  Click here for additional data file
Genes (22): COL12A1 COL14A1 COL15A1 COL16A1 COL18A1 COL1A1 COL1A2 COL21A1 COL28A1 COL3A1 COL4A1 COL4A2 COL4A3 COL4A5 COL4A6 COL5A1 COL5A2 COL6A1 COL6A2 COL6A3 COL8A1 COL8A2

Column: pone.0294955.s005.xlsx-Glyco-Gene_names; pone.0294955.s005.xlsx-Glyco-Gene_names_1; pone.0294955.s005.xlsx-Glyco-Unnamed_26; pone.0294955.s005.xlsx-Glyco-Unnamed_43; pone.0294955.s005.xlsx-Glyco-Unnamed_48; and 2 more
Caption: (XLSX)  Click here for additional data file
Genes (82): ABI3BP AEBP1 AGRN BMPER CCN1 CCN2 CCN5 CILP CILP2 COMP DPT ECM1 EDIL3 EFEMP1 EFEMP2 ELN EMILIN1 EMILIN2 EMILIN3 FBLN1 FBLN2 FBLN5 FBLN7 FBN1 FBN2 FGA FGB FGG FN1 FNDC1 HMCN2 IGFALS IGFBP2 IGFBP5 IGFBP6 IGFBP7 LAMA2 LAMA3 LAMA4 LAMA5 LAMB1 LAMB2 LAMC1 LGI4 LTBP1 LTBP2 LTBP3 LTBP4 MATN2 MFAP2 MFAP4 MFAP5 MFGE8 MGP MMRN1 MMRN2 MXRA5 NID1 NID2 NPNT NTN1 NTN4 PCOLCE PCOLCE2 POSTN SBSPON SMOC1 SPARCL1 SRPX SRPX2 TGFBI THBS1 THBS4 THSD4 TINAGL1 TNC TNXB TSKU VIT VTN VWA1 VWF

Column: pone.0294955.s005.xlsx-Proteo-Gene_names; pone.0294955.s005.xlsx-Proteo-Unnamed_18
Caption: (XLSX)  Click here for additional data file
Genes (16): ACAN ASPN BGN CHAD DCN FMOD HSPG2 KERA LUM OGN PODN PODNL1 PRELP PRG2 PRG3 VCAN

Column: pone.0294955.s005.xlsx-Reg-Gene_names; pone.0294955.s005.xlsx-Reg-Unnamed_15; pone.0294955.s005.xlsx-Reg-Unnamed_28; pone.0294955.s005.xlsx-Reg-Unnamed_32; pone.0294955.s005.xlsx-Reg-Unnamed_36; and 1 more
Caption: (XLSX)  Click here for additional data file
Genes (51): A2M ADAMTS4 ADAMTS5 ADAMTSL1 ADAMTSL3 ADAMTSL4 AMBP CST3 CSTA CSTB CTSG F13A1 F13B F2 F9 HPSE2 HRG HTRA1 HTRA3 ITIH1 ITIH2 ITIH3 ITIH4 ITIH5 KNG1 LOX LOXL1 LOXL2 MMP14 MMP19 MMP23B MMP28 PCSK5 PLAT PLG PRSS12 SERPINA1 SERPINA3 SERPINA4 SERPINC1 SERPIND1 SERPINE2 SERPINF1 SERPINF2 SERPING1 SERPINH1 SLPI SULF1 TGM1 TGM2 TIMP3

Column: pone.0294955.s005.xlsx-Aff-Gene_names; pone.0294955.s005.xlsx-Aff-Gene_names_1; pone.0294955.s005.xlsx-Aff-Unnamed_34
Caption: (XLSX)  Click here for additional data file
Genes (21): ANXA1 ANXA11 ANXA4 ANXA5 ANXA6 ANXA7 C1QA C1QB C1QBP C1QC C1QTNF2 C1QTNF5 CLEC3B GREM1 HPX LGALS1 LGALS3 LGALS7 SEMA3B SEMA3C SEMA3G

Column: pone.0294955.s005.xlsx-SF-Gene_names; pone.0294955.s005.xlsx-SF-Gene_names_1; pone.0294955.s005.xlsx-SF-Unnamed_30; pone.0294955.s005.xlsx-SF-Unnamed_34; pone.0294955.s005.xlsx-SF-Unnamed_39
Caption: (XLSX)  Click here for additional data file
Genes (47): ANGPTL1 ANGPTL2 ANGPTL4 CCL19 CHRD CHRDL1 CRLF1 CXCL12 CXCL13 CXCL14 EGFL7 FGF7 FLG FLG2 FRZB GDF11 HRNR IL17D INHBC INHBE MDK MEGF6 MEST NGF PDGFB PDGFD PPBP S100A10 S100A11 S100A16 S100A4 S100A6 S100A8 S100A9 SCUBE3 SFRP1 TNFSF12 VEGFB WNT11 WNT16 WNT2 WNT2B WNT5A WNT5B WNT6 WNT9A WNT9B

Column: pone.0294955.s005.xlsx-Heatmap-Unnamed_0
Caption: (XLSX)  Click here for additional data file
Genes (44): ACAN ASPN BGN CHAD COL11A1 COL12A1 COL14A1 COL15A1 COL16A1 COL18A1 COL1A1 COL1A2 COL21A1 COL26A1 COL28A1 COL2A1 COL3A1 COL4A1 COL4A2 COL4A3 COL4A4 COL4A5 COL4A6 COL5A1 COL5A2 COL5A3 COL6A1 COL6A2 COL6A3 COL7A1 COL8A1 COL8A2 DCN FMOD HSPG2 KERA LUM OGN PODN PODNL1 PRELP PRG2 PRG3 VCAN

Column: pone.0294955.s005.xlsx-Heatmap-Gene_names
Caption: (XLSX)  Click here for additional data file
Genes (68): ANGPTL1 ANGPTL2 ANGPTL4 ANXA1 ANXA11 ANXA4 ANXA5 ANXA6 ANXA7 C1QA C1QB C1QBP C1QC C1QTNF2 C1QTNF5 CCL19 CHRD CHRDL1 CLEC3B CRLF1 CXCL12 CXCL13 CXCL14 EGFL7 FGF7 FLG FLG2 FRZB GDF11 GREM1 HPX HRNR IL17D INHBC INHBE LGALS1 LGALS3 LGALS7 MDK MEGF6 MEST NGF PDGFB PDGFD PPBP S100A10 S100A11 S100A16 S100A4 S100A6 S100A8 S100A9 SCUBE3 SEMA3B SEMA3C SEMA3G SFRP1 TNFSF12 VEGFB WNT11 WNT16 WNT2 WNT2B WNT5A WNT5B WNT6 WNT9A WNT9B

Column: pone.0294955.s005.xlsx-Heatmap-Unnamed_21
Caption: (XLSX)  Click here for additional data file
Genes (31): ASPN BGN COL12A1 COL14A1 COL15A1 COL16A1 COL18A1 COL1A1 COL1A2 COL21A1 COL28A1 COL3A1 COL4A1 COL4A2 COL4A5 COL4A6 COL5A1 COL5A2 COL6A1 COL6A2 COL6A3 COL8A1 COL8A2 DCN HSPG2 LUM OGN PODN PRELP PRG2 VCAN

Column: pone.0294955.s005.xlsx-Heatmap-Unnamed_28
Caption: (XLSX)  Click here for additional data file
Genes (60): ABI3BP AEBP1 CCN5 CILP CILP2 COMP DPT ECM1 EFEMP1 EFEMP2 ELN EMILIN1 EMILIN2 EMILIN3 FBLN1 FBLN2 FBLN5 FBN1 FBN2 FGA FGB FGG FN1 HMCN2 IGFALS IGFBP5 LAMA2 LAMA3 LAMA4 LAMA5 LAMB1 LAMB2 LAMC1 LGI4 LTBP1 LTBP2 LTBP4 MATN2 MFAP2 MFAP4 MFAP5 MFGE8 MGP MMRN2 MXRA5 NID1 NID2 NPNT NTN1 POSTN SBSPON SRPX SRPX2 TGFBI THSD4 TINAGL1 TNXB TSKU VTN VWA1

Column: pone.0294955.s005.xlsx-Heatmap-Unnamed_36
Caption: (XLSX)  Click here for additional data file
Genes (35): A2M ADAMTS4 ADAMTS5 ADAMTSL1 ADAMTSL4 AMBP CST3 CSTA F9 HPSE2 HRG HTRA1 ITIH1 ITIH2 ITIH3 KNG1 LOX LOXL1 MMP14 MMP19 MMP23B MMP28 PLG PRSS12 SERPINA1 SERPINA3 SERPINA4 SERPINC1 SERPINE2 SERPINF2 SERPING1 SLPI SULF1 TGM2 TIMP3

Column: pone.0294955.s005.xlsx-Heatmap-Gene_names_1
Caption: (XLSX)  Click here for additional data file
Genes (38): ANGPTL2 ANGPTL4 ANXA1 ANXA5 ANXA6 ANXA7 C1QB C1QBP C1QC C1QTNF5 CHRDL1 CRLF1 CXCL12 FGF7 FLG2 GREM1 HPX HRNR IL17D LGALS1 LGALS3 MEST PDGFB S100A11 S100A16 S100A4 S100A6 S100A8 S100A9 SCUBE3 SEMA3B WNT16 WNT2 WNT2B WNT5A WNT5B WNT6 WNT9A

Column: pone.0294955.s004.xlsx-cytoskeleton_and_matrisome-Gene_names; pone.0294955.s004.xlsx-cytoskeleton_and_matrisome-Gene_names_1
Caption: (XLSX)  Click here for additional data file
Genes (276): ACTA1 ACTA2 ACTB ACTBL2 ACTC1 ACTG1 ACTG2 ACTL6A ACTN1 ACTN2 ACTN3 ACTN4 ACTR1A ACTR1B ACTR2 ACTR3 ADAM23 AEBP1 AMBP ANGPTL2 ANXA1 ANXA11 ANXA3 ANXA4 ANXA5 ANXA6 ANXA7 ASPN BGN C1QBP CCN2 CCN5 CHRDL1 CILP2 CNTFR COL12A1 COL14A1 COL15A1 COL16A1 COL18A1 COL1A1 COL1A2 COL21A1 COL28A1 COL3A1 COL4A1 COL4A2 COL4A3 COL4A5 COL4A6 COL5A1 COL5A2 COL5A3 COL6A1 COL6A2 COL6A3 COL7A1 COL8A1 COL8A2 CRNN CST3 CSTA CSTB CTSA CTSB CTSC CTSD CTSL CTSV CXCL12 DCN DMBT1 DPT ECM1 EFEMP1 EFEMP2 ELN EMILIN1 EMILIN2 EMILIN3 EZR FAM20B FBLN1 FBLN2 FBLN5 FBN1 FBN2 FGA FGB FGD6 FGG FLG FLG2 FLNA FLNB FLNC FN1 GREM1 HAPLN4 HCFC1 HMCN2 HPSE2 HRG HRNR HSPG2 HTRA1 HTRA2 IGFBP3 IGFBP5 IL18 INA ITGA1 ITGA3 ITGA5 ITGAV ITGB1 ITIH1 ITIH2 ITIH4 ITIH5 KRT1 KRT10 KRT13 KRT14 KRT16 KRT17 KRT18 KRT19 KRT2 KRT23 KRT31 KRT4 KRT5 KRT6A KRT6C KRT7 KRT77 KRT78 KRT8 KRT80 KRT85 KRT9 KRTAP11-1 KRTAP13-1 KRTAP13-2 KRTAP3-3 LAMA1 LAMA2 LAMA3 LAMA4 LAMA5 LAMB1 LAMB2 LAMC1 LGALS1 LGALS3 LGALS7 LGI2 LGI4 LMAN1 LMAN2 LMNB1 LMNB2 LOX LOXL1 LTBP1 LTBP2 LTBP4 LUM MATN2 MDK MFAP2 MFAP4 MFAP5 MFGE8 MGP MMP28 MMRN1 MMRN2 MYH1 MYH11 MYH13 MYH14 MYH2 MYH3 MYH4 MYH8 MYH9 MYL1 MYL11 MYL6 MYL9 MYLK MYO18A MYO1B MYO1C MYO1E MYO1G MYO6 NID1 NID2 NPNT OGN P3H1 P4HA2 PCOLCE PDLIM1 PDLIM3 PDLIM4 PDLIM5 PDLIM7 POSTN PRSS1 S100A10 S100A11 S100A13 S100A14 S100A16 S100A4 S100A6 S100A8 S100A9 S100B S100P SCUBE3 SERPINA1 SERPINA12 SERPINA3 SERPINA4 SERPINB1 SERPINB12 SERPINB3 SERPINB4 SERPINB5 SERPINB6 SERPINB8 SERPINC1 SERPIND1 SERPINF1 SERPINF2 SERPING1 SERPINH1 SLPI SRPX SULF1 TGFB1I1 TGFBI TGM1 TGM2 TGM3 THSD4 TIMP3 TINAGL1 TNC TNXB TPM1 TPM2 TPM4 TUBA1A TUBA1B TUBA4A TUBAL3 TUBB TUBB3 TUBB4A TUBB4B TUBB6 TUBGCP2 TUBGCP3 VCAN VTN VWA1 VWF WNT2B WNT5A WNT9A

Column: pone.0294955.s004.xlsx-only_matrisome-Gene_names; pone.0294955.s004.xlsx-only_matrisome-Gene_names_1
Caption: (XLSX)  Click here for additional data file
Genes (186): ADAM23 AEBP1 AMBP ANGPTL2 ANXA1 ANXA11 ANXA3 ANXA4 ANXA5 ANXA6 ANXA7 ASPN BGN C1QBP CCN2 CCN5 CHRDL1 CILP2 CNTFR COL12A1 COL14A1 COL15A1 COL16A1 COL18A1 COL1A1 COL1A2 COL21A1 COL28A1 COL3A1 COL4A1 COL4A2 COL4A3 COL4A5 COL4A6 COL5A1 COL5A2 COL5A3 COL6A1 COL6A2 COL6A3 COL7A1 COL8A1 COL8A2 CRNN CST3 CSTA CSTB CTSA CTSB CTSC CTSD CTSL CTSV CXCL12 DCN DMBT1 DPT ECM1 EFEMP1 EFEMP2 ELN EMILIN1 EMILIN2 EMILIN3 FAM20B FBLN1 FBLN2 FBLN5 FBN1 FBN2 FGA FGB FGD6 FGG FLG FLG2 FN1 GREM1 HAPLN4 HCFC1 HMCN2 HPSE2 HRG HRNR HSPG2 HTRA1 HTRA2 IGFBP3 IGFBP5 IL18 INA ITIH1 ITIH2 ITIH4 ITIH5 LAMA1 LAMA2 LAMA3 LAMA4 LAMA5 LAMB1 LAMB2 LAMC1 LGALS1 LGALS3 LGALS7 LGI2 LGI4 LMAN1 LMAN2 LMNB1 LMNB2 LOX LOXL1 LTBP1 LTBP2 LTBP4 LUM MATN2 MDK MFAP2 MFAP4 MFAP5 MFGE8 MGP MMP28 MMRN1 MMRN2 NID1 NID2 NPNT OGN P3H1 P4HA2 PCOLCE POSTN PRSS1 S100A10 S100A11 S100A13 S100A14 S100A16 S100A4 S100A6 S100A8 S100A9 S100B S100P SCUBE3 SERPINA1 SERPINA12 SERPINA3 SERPINA4 SERPINB1 SERPINB12 SERPINB3 SERPINB4 SERPINB5 SERPINB6 SERPINB8 SERPINC1 SERPIND1 SERPINF1 SERPINF2 SERPING1 SERPINH1 SLPI SRPX SULF1 TGFB1I1 TGFBI TGM1 TGM2 TGM3 THSD4 TIMP3 TINAGL1 TNC TNXB VCAN VTN VWA1 VWF WNT2B WNT5A WNT9A
